Paper: PMC12838029
Gene lists read by software from the paper's tables and supplementary files (Rummagene). Names were converted to human gene symbols, whatever the organism studied; row order is not kept.

Column: antioxidants-15-00042.nxml-Table_1-Antibody_Name
Genes (7): PCNA TRAF2 BCL2 LRP5 CCNB1 BAX CCNA2

Column: antioxidants-15-00042.nxml-Table_2-Gene
Genes (19): PPP1R13L FZD7 WT1 ZBTB16 BAK1 ID4 UCHL1 GAPDH SOX9 IL6 GATA4 CCNB1 TRAF2 BCL2 CCNA2 PCNA LRP5 MYC FZD8
